Source: Rummagene, which extracts columns of genes from supplementary tables. Genes are given as human symbols even where the study used another organism, and not in the table's order.

Genes (5): ADAR AKT1 FOS MMP9 VEGFA
Column: CPD-30-1279.nxml-Table_2-Target_Protein

Paper: PMC11327771
